Paper: PMC5690841
Gene lists read by software from the paper's tables and supplementary files (Rummagene). Names were converted to human gene symbols, whatever the organism studied; row order is not kept.

Column: v1.xml-Table_2-Gene
Genes (5): ACTR5, ETS1, IL18RAP, RAB37, SDK1
